Paper: PMC4760079
Source: Rummagene, which extracts columns of genes from supplementary tables. Genes are given as human symbols even where the study used another organism, and not in the table's order.

Column: msv267.nxml--Gene
Caption: to metal homeostasis including several membrane transporters, storage proteins, regulatory factors, and metal-binding proteins (**table 1**)  Summary of Metals, Proteins, mRNA Expression Quantified, and SNPs GenotypedATOX1ATP7BCOMMD1CPSLC31A1SLC31A2SOD1ACO1BDH2CYBRD1EPAS1FECHFTH1FTLHAMPHEPHHFEHFE2HIF1ALTFRHOASLC11A22SLC17A1SLC40A1STEAP33TFTFR2TFRCTMPRSS6ISCULCN2SLC41A1SOD2AKAP6DIO1EEFSECEIF4A3FABP1GPX1GPX2GPX3GPX4KCNMA14PRKG1SARSSCLYSECISBP2SELENBP1SELHSELKSELMSELOVIMPSELTSEP15SEPHS1SEPHS2SEPP1SEPSECSSEPW1SGCDTXNTXNRD1TXNRD2RPL30GPR39IL6IL6RMT1A5MT1E5MT1F5MT1G5MT1H5MT2A5MT45MTF15MTF25SLC11A16SLC30A17SLC30A108SLC30A2SLC30A3SLC30A4SLC30A59SLC30A6SLC30A7SLC30A8SLC30A9SLC39A1SLC39A10SLC39A11SLC39A12SLC39A13SLC39A14SLC39A2SLC39A3SLC39A4SLC39A5SLC39A6SLC39A7SLC39A810SLC39A9STAT3SLC4A11AS3MTMFSD5SLC5A5TRPM2
Genes (90): ACO1, AKAP6, AS3MT, ATOX1, ATP7B, BDH2, COMMD1, CP, CYBRD1, DIO1, EEFSEC, EIF4A3, EPAS1, FABP1, FECH, FTH1, FTL, GPR39, GPX1, GPX2, GPX3, GPX4, HAMP, HEPH, HFE, HIF1A, HJV, IL6, IL6R, ISCU, LCN2, LTF, PRKG1, RHOA, RPL30, SCLY, SECISBP2, SELENBP1, SELENOF, SELENOH, SELENOK, SELENOM, SELENOO, SELENOP, SELENOS, SELENOT, SELENOW, SEPHS1, SEPHS2, SEPSECS, SGCD, SLC17A1, SLC30A2, SLC30A3, SLC30A4, SLC30A6, SLC30A7, SLC30A8, SLC30A9, SLC31A1, SLC31A2, SLC39A1, SLC39A10, SLC39A11, SLC39A12, SLC39A13, SLC39A14, SLC39A2, SLC39A3, SLC39A4, SLC39A5, SLC39A6, SLC39A7, SLC39A9, SLC40A1, SLC41A1, SLC4A11, SLC5A5, SLC61A1, SOD1, SOD2, STAT3, TF, TFR2, TFRC, TMPRSS6, TRPM2, TXN, TXNRD1, TXNRD2
